Gene lists read by software from the paper's tables and supplementary files (Rummagene). Names were converted to human gene symbols, whatever the organism studied; row order is not kept.

Genes (739): ACP1, CCT3, LUC7L3, PAFAH1B2, PFN1, RPS6, CLASP2, GART, RPL27A, ROCK2, LMNB1, SUB1, RBM39, TOP1, CDC42BPB, KIF5B, RPS25, RPL23A, DDX50, GPALPP1, BCAP31, H4C1, PXN, ZC3H4, DDX46, PDAP1, CIAPIN1, PPIA, TRA2B, SNRNP70, DNAJA2, NUDT5, SON, DCAF8, HMGB2, ZNF598, KBTBD2, SFSWAP, RAN, PNN, HTATSF1, CANX, PPA1, CHD1, NOP14, PPP5C, CCDC88A, HNRNPAB, AHCY, EZR, AP3B1, LIMD2, PTMA, GNL1, PAICS, PIK3R3, EWSR1, STMN2, YARS1, FARSA, L2HGDH, RPS19, ALYREF, MTPN, RIOK1, KNOP1, IARS1, CKB, CCT6A, GLRX3, GOT2, GCC2, TSKS, PSMC1, SNRNP27, KPRP, CMPK1, RPL5, WASF2, CDC37, MAZ, PDIA6, LDHB, BRD4, EIF6, ZNF638, PRDX1, EFHD2, RPL32, YBX3, HSP90AA1, HPRT1, CIRSR, ACTG1, PRPF40A, MCCC1, DDX5, SRSF11, PDLIM7, RBBP7, PFDN5, SRSF2, ESD, MTA2, DAD1, TAF7, RPS8, MAP4K4, SRSF4, PSMA5, G3BP1, SRRM1, GDI2, PKM, PHPT1, BCLAF1, UBE2O, ATIC, BCLAF3, BRPF1, GPATCH1, CWC22, AFF4, HSPA8, TJP1, PFDN6, KRT13, SOD1, MDH1, CHERP, S100A11, ADH5, PFDN4, ACTN4, PHGDH, RPL23, NONO, TRA2A, FKBP3, TXNDC9, HNRNPU, ZNF622, SUFU, DSTN, VARS1, ZCCHC10, HNRNPF, PHACTR4, RPL21, RBM15, SRSF3, SUPT5H, BSG, RPL12, NUDC, BRD2, SNIP1, MFAP1, EIF1AD, RARS1, PRPF38B, AHSA1, EEF1B2, DYNC1LI1, GSTO1, MCM2, STAU2, RPS14, LRRC59, KRI1, PCLO, PFDN2, ROCK1, RPS12, DROSHA, CCDC6, RPS28, SKP1, RNH1, SRSF9, CSK, TNRC18, CTPS1, YWHAZ, BAX, ILK, RBM25, MRPL35, PHF5A, AEBP2, CAD, GOLGA4, C11orf98, ANKRD39, RPL37A, PDIA3, NAA10, TATDN1, RPL4, GRIPAP1, EIF3I, DDX23, PIK3R4, RPL9, ATP5F1B, RACK1, MARCKS, RWDD1, SPEN, ATP1A1, EIF4G1, TNIK, HNRNPM, MAP7D3, DTD1, EIF3A, GPI, ITPK1, SRSF10, MSN, YBX1, RPL14, GLOD4, EBNA1BP2, MAP2K2, CCT2, RSRC1, SCAF1, VIM, PHB1, CHD8, MSH6, RPL10A, IPO5, PPIG, GPATCH4, APOLD1, HNRNPD, UNC45A, SLC25A11, STAR, COMMD8, MAP4, DCTN4, CACTIN, CHMP4B, UBA6, PGK1, EIF3G, PNISR, STRAP, RPL19, EEF1G, TPM1, NKTR, PAF1, SPTBN1, PGM3, LTV1, TALDO1, CHAF1A, RTCB, MTA1, COPA, ACLY, MAGED2, PACSIN2, HOOK1, CCT8, SNRPD1, CHORDC1, CHD9, HSPH1, MED4, EIF4B, KRT1, RPL7A, RPL34, LARS1, SAFB2, FHL1, PGM1, SUGT1, EIF3D, U2SURP, SMC6, PIN1, MTHFD1, HSPE1, AFDN, SNRPC, CPSF6, RPS15A, ESF1, PCCA, RNF111, ACTB, CWC25, BOP1, PCBP1, NKAP, ANXA5, GPBP1, OLA1, CTNNA1, CD2AP, ENO2, SETD1B, DNAJC8, PTGES3, RCC2, SRSF7, SNRNP200, PC, RPL35, MYH10, FBXL19, LTA4H, AASDHPPT, TAGLN2, SRSF5, VTI1B, SRCAP, DARS1, VBP1, ANP32E, EIF4H, CSDE1, LIMS1, RPL36, TPM3, VPS35, KHSRP, SPTAN1, CYCS, HIRIP3, EEF1D, UMPS, PPID, CCT7, ANXA11, OTUB1, HSPA4L, RPL26, SETD1A, CLNS1A, KRT6B, CRYBG3, PRSS3, CACYBP, VCP, ATXN10, PCNA, SERBP1, AIP, TBCA, INTS3, PRPF38A, XRCC5, DBI, UPF3B, COX4I1, RBM12B, UBA1, WDR70, MIF, IFT74, MCM3, RPS17, CCDC66, GPATCH8, ATP6V1A, FKBP4, PRP4K, RPS4X, CAPZA1, HSPA9, HMBS, CLTC, PNPO, MATR3, TBC1D10B, RPL24, RPL29, TCP1, PIK3R2, CEP170, PPIL4, MLLT1, CNBP, ARL6IP4, SLC3A2, EIF3E, LDHA, SRRT, DUSP12, CCDC124, FEN1, RANGAP1, CTR9, ALDOA, RP9, ARHGAP17, EIF2S2, RBM8A, SREK1IP1, TTC4, NCAPD2, SNRPD3, MAGEB2, HMGB3, WDR6, RPS3A, SNX1, LMNB2, SSB, RPL11, SNAPC4, DDX21, MRPS14, NT5C1B, HNRNPK, JMJD6, RPL13, KRT32, NAP1L1, NOAZFP, IRS4, KRT9, MYCBP2, UCHL3, GPBP1L1, ABCE1, DHFR, FASN, FCHO2, UCHL1, PIK3R1, RPS13, IFT172, MARCKSL1, SCAF8, ABCF2, PELO, RPSA, ZNF687, FLII, RPL27, AP3D1, DDX17, SURF6, ITSN2, NISCH, EEF2, CTTN, KPNB1, NKAPD1, DSC1, PDLIM1, THRAP3, RPL3, CENPN, CPSF7, ALB, HMGA1, SSRP1, RAB7A, MDH2, TMA16, SRP9, NSUN2, MAP7, EIF5, YWHAH, ANP32B, ARGLU1, EAF2, H1-4, ARF4, RPS7, LYAR, ZCCHC17, ACIN1, DFFA, RPS11, TPT1, ABLIM1, RIPK1, FUS, EDF1, SCAF4, CLTA, MACF1, KTN1, METAP2, UTP25, PDIA4, HNRNPA3, CBX5, SND1, ACTBL2, LZTFL1, RPL31, LRRC47, METAP1, GBE1, RPS24, RPS9, HSPA5, SRSF8, NFX1, RANBP1, DNAJA1, RPL18, KPNA2, SREK1, RPL35A, TKT, RUVBL1, FIP1L1, C12orf43, TMSB10, MCM6, RPS2, SRSF6, HNRNPA2B1, MMRN1, NUCLEOLIN, RPLP2, KRT2, ITPRIPL2, SUPT16H, CHMP2B, CBS, SYNCRIP, HNRNPR, ZC3H15, SLU7, C1QBP, UPF1, PDCD6IP, PARP1, RNPS1, ASNS, ZC3H18, GLO1, RPS3, ZC3HAV1, GTF2F1, FBRS, CHD4, SRSF12, XRCC6, EMD, ZC3H13, WBP11, NDUFA2, RPL22, U2AF2, CUTA, DNAJC7, DEK, CHTOP, JUP, RUVBL2, DDX20, NACA, TXLNA, THOC2, CA2, DSG1, VCL, RPL8, MAT2A, EPB41L2, RSRC2, EIF5B, PHF6, AARS1, RPN1, NAF1, ABRACL, UBTF, CEP41, CLASRP, EAF1, HSPD1, RRBP1, DCD, PABPC1, DNAH5, PARK7, SNX5, SFN, NOP2, DHX36, H1-2, DGKH, APRT, FTSJ3, RPL18A, PIN4, BRD3, RPS20, STIP1, SF3B2, CCDC50, SRRM2, SLTM, IMPDH2, ARMC6, HINT1, RBBP6, TPM4, DOCK8, PEBP1, SNX2, MOCS2, CAPN1, PTCD3, RPS18, USP9X, HSPA4, TRIP4, GIGYF2, PGD, STMN1, TXN, HSP90AB1, PLS3, SOX13, TPM2, TPI1, BRMS1L, ARL3, MAGI1, ZRANB2, YWHAE, LUC7L, TXNDC17, HDLBP, CLIC4, CYP2J2, RPLP1, TARS1, CLIC1, RPL10, EPRS1, CFL1, CREBRF, MYO6, YWHAB, NPM1, PDCD5, TSG101, PPIB, U2AF1, TCERG1, RPL7, PRDX6, ATP5F1A, MYBBP1A, GRB2, UBE2M, PLEKHF2, ENAH, PA2G4, PDLIM5, OCIAD2, RPS5, IGF2BP1, HSP90B1, TIGAR, LBR, CFAP298, LMNA, SFPQ, NCBP3, SNRPD2, SRSF1, SBDS, PHB2, CRABP2, PABPN1, MYH14, RPL38, RTF1, SAFB, CFAP92, YWHAQ, RPS15, CALR, MYH9, LARP1, RPAP3, RPS23, ENSA, SLK, RPL6, IPO4, TCOF1, GPATCH2, STUB1, RBM26, FABP5, DSP, EIF3J, PRRC2C, SNX6, PPFIBP1, MLLT3, ANXA7, GSK3A, RPL15, ARHGDIA, RPL28, TUBB, CROCC, ENO1, GSR, BIN1, STK26, GAPDH, HDGFL2, PCBP2, NOLC1, COIL, AK2, PRDX2, TJP2, PSAT1, CCT5, DNAJC2, RPL30, C1orf35, DDX1, BZW2, CARHSP1, FAU
Column: elife-76183-supp10.xlsx-proteinGroups-Unnamed_6
Caption: Identification of potential interacting proteins of insulin receptor substrate 4 (IRS4) wild-type (WT) and YF mutants by pupylation-based interaction tagging (PUP-IT) system.Exploration for differences in binding proteins between IRS4-WT and multiple IRS4-YF in OVCAR-5 cells in Figure 5A–G. The details of raw data analysis and database search have been described in the section of Materials and methods. The analyzed MS data was provided in Supplementary files 10-12. The IRS4-WT, IRS4-Y779F, IRS4-Y847F, and IRS4-Y921F interactome is shown in this file

Genes (17): TACC2, ABCB4, IRS4, FAIM, TUBGCP6, FAM135A, PLEKHD1, SGCB, LSM14A, BCLAF1, PRKDC, CALB2, LRPPRC, GPATCH11, THRAP3, ECT2, RAD51
Column: elife-76183-supp9.xlsx-Phospho_STY_Sites-Unnamed_5
Caption: Identification of tyrosine phosphorylation sites on insulin receptor substrate 4 (IRS4) by mass spectrometry analysis (2nd attempt).Second identification of tyrosine phosphorylation sites on IRS4 is shown in this file

Genes (8): IRS4, THRAP3, PRKDC, DOCK9, LSM14A, BCLAF1, LARS2, CCDC198
Column: elife-76183-supp8.xlsx-Phospho_STY_Sites-Unnamed_5
Caption: (Figure 3D and Supplementary files 8-9). Y847 was also detected once (Figure 3D and **Supplementary file 8**)  Identification of tyrosine phosphorylation sites on insulin receptor substrate 4 (IRS4) by mass spectrometry analysis.Identification of tyrosine residue(s) that undergo phosphorylation in the presence of FER by mass spectrometry analysis in duplicate in Figure 3D. The details of raw data analysis and database search have been described in the section of Materials and methods. The analyzed MS data was provided in Supplementary files 8-9. First identification of tyrosine phosphorylation sites on IRS4 is shown in this file

Genes (752): OAT, VIL1, RPL7, RPN1, PIK3R3, HMGB2, PRDX3, MAPK3, SLIRP, YBX3, VAMP8, FSCN1, BIN1, SSB, PPIA, PHF6, MRPS7, ATP1A1, PRMT5, RPL14, ATIC, RPLP2, ATP5F1B, RPS9, RACK1, RPL4, GNL3, RPS7, RPS25, EDF1, RPS19, ALDH9A1, PC, STMN2, DLD, MYH10, RCC2, HNRNPK, HDDC2, FASN, RUVBL2, PSMA1, XRCC6, SNRPD3, ZNF598, BOP1, CAP1, IMPDH2, FARSA, TSR1, SSRP1, PFN2, MAGEB2, SELENOK, RCC1, AKAP17A, HDLBP, GTPBP1, PRKDC, UQCRC2, HNRNPA2B1, MTA2, STUB1, SRP19, HADHB, MYH9, BRD4, MRPS9, AFTPH, TMA16, CLIC4, TAGLN2, UBTF, SUGT1, EIF2S2, ZCCHC17, CLNS1A, H1-10, RPL29, METAP1, RAB7A, SLC25A3, ZNF579, SON, SPTAN1, RPS15A, RPL10A, PTCD3, RPS3A, RPL9, SRRT, STMN1, WARS1, BTF3, ZC3H15, PCMT1, RUVBL1, ACAT1, C1orf122, SAFB2, GET4, SETD1A, SRSF3, RPS2, LIMD2, SSBP1, PROC, SLC25A6, PDCD5, GLO1, RPS18, FKBP4, GRB2, LSR, FUBP1, DDX5, MTPN, MAT2A, SNRPC, SRSF7, RPS24, PPIB, HNRNPDL, EIF3J, APRT, HAT1, PHACTR4, MDH2, MRPS34, PRSS3, RPL24, GPI, HSP90AA1, PNN, GART, KHDRBS1, ATP1B3, HNRNPR, ATP5MG, SF1, KRT5, FHL1, RBM14, PFN1, CHD4, PDAP1, PFAS, SOD1, ACIN1, PPA2, RPL27A, CFAP298, KRT8, BCLAF3, LUC7L, KHSRP, RPL11, GSTK1, LMNA, LARP7, RPL15, PABPC1, KRT18, PARK7, KRI1, ZC3H11A, DSTN, MRPS23, KTN1, GPATCH8, PABPC4, EIF3D, HSPA5, SRSF12, RPL35A, VTA1, HSP90AB1, ALDOC, CAPN1, PGAM1, EEF1D, HNRNPH1, FLII, CTNNA1, TPI1, RBM8A, RSRC1, ALDOA, RPS3, TJP2, TECR, RBM15B, CTPS1, PSMB5, GTF2F1, SLC25A11, PFDN2, USP14, NEFL, TSKS, YARS1, RPL37A, COX4I1, NSUN2, VCP, CCT7, ZC3H13, SREK1IP1, ATP5PO, OLA1, ASNS, EPB41, KRT9, RPL31, TPD52L2, SUPT16H, LARS1, ABCF2, LDHB, SERBP1, ADH5, CALD1, EEF2, GANAB, DIS3, RPL28, EIF4H, SPART, ATP2A2, HNRNPC, ZRANB2, RPSA, MBP, TOMM70, NT5C1B, IFT74, SPTBN1, PRPF38B, ELAVL1, COPA, ALB, AKR1A1, GSTP1, PXN, PGRMC2, SYNCRIP, SDHB, RPL36, PRDX1, MARCKSL1, GADD45GIP1, PCCA, RPS14, AP1M1, ENO2, EIF3A, PDIA3, PNISR, ILF3, VBP1, GTF2I, MRPL58, PPA1, SRP9, SRSF6, ABCE1, SLC25A5, RAB21, CAPZB, SRRM1, ZC3H18, RBM27, NDUFB10, MRPS14, BAIAP2L1, PHF5A, UTRN, NCAPD2, TCP1, TRIM4, S100A8, AFDN, PHB2, AHCY, CPOX, SRPK1, TXNDC17, CCT4, SRSF11, HSPA4, STX12, RPS8, BAX, MRPS22, STAU1, RPL18, YWHAH, NMT1, AHSA1, TIAM1, SNRNP27, ARCN1, RPL30, RPL35, ATP5PB, BCAP31, MRPS5, ARL6IP4, PDIA4, PPIG, VDAC1, MRPL43, PARP1, NUFIP2, PSMD11, MIF, ESD, DNAJA2, SF3B1, CMPK1, SRSF8, EIF5B, ZNF638, ATAD3A, TTC1, SARNP, CHERP, MRPS21, RPL18A, DYNC1H1, NUCLEOLIN, PNP, FKBP3, PTMA, DNAJC2, TBCA, SNRPA1, CCDC50, RPS11, SHMT2, PIK3R1, PCBP1, SRSF10, BRD3, EIF3G, KCTD12, RPL8, RPS28, RPS5, BRD2, DHX9, TRMT10C, ATP5F1C, CHD8, GIGYF2, KIF5B, RPL23A, RTF1, PRDX6, RPL7A, PHGDH, DCTN4, GNL1, PTGES3, DTD1, IGF2BP1, SNX5, PIN4, ROCK2, SRP68, RPL32, VDAC2, SERPINH1, AIP, RPL23, CFL1, SNX2, ANKRD62, TOMM34, S100A11, MYBBP1A, HNRNPA1, GLRX3, PPP5C, ARFGEF3, GCN1, MRI1, MAP4K4, BCLAF1, ENO1, SLC1A5, FABP5, SMC4, RBM26, SCAF1, PLEKHF2, CDC37, PA2G4, PPID, CPSF6, UQCRQ, CCT5, SF3A2, TIMM13, KRT1, LIMS1, TTC4, AK2, RPS23, SFPQ, TARS1, TPT1, HPRT1, LUC7L3, PHB1, UPF3B, MCCC1, RBM25, PGD, CHMP4B, VAT1, RPL19, HTATSF1, EIF4A3, STIP1, EEF1A2, CHTOP, SLTM, NUCKS1, EMD, CANX, VARS1, RAN, GOT2, ATP5F1A, SNRNP200, RPL27, CACYBP, HMGB3, MRPL47, UCHL1, TARDBP, PCBP2, CCT6A, G3BP2, LBR, TCERG1, TNFAIP2, PFDN5, DDX21, YTHDF2, MRPL27, EIF4G1, GPATCH4, YBX1, EPRS1, CS, TXLNA, TATDN1, CHORDC1, HNRNPL, RPL38, TPM3, HSD17B10, DDX23, MAP4, MSH6, RPS13, HNRNPAB, RPL13, NPM1, ARGLU1, TMPO, SF3B2, CCT2, IQGAP1, PLEC, SMC3, RPS20, C8orf33, CKAP4, HBA1, HNRNPM, HNRNPA3, SPEN, RPS6, RBBP6, PSMD4, RPL6, AP3B1, RARS1, VTI1B, RAC1, NFX1, CKB, LIMA1, PDLIM7, PDLIM1, PRRC2C, CIAPIN1, G3BP1, ZC3HAV1, INTS3, DARS1, SNX6, SCFD1, ACADM, CLIC1, HNRNPD, EIF2A, PFKM, TCOF1, STK26, EEF1G, TMEM63A, UBE2V1, SRPRB, TRA2A, IPO4, ARPC5L, RPS4X, PHPT1, IARS1, PITPNB, SNRPD2, RYR1, EEF1B2, MDH1, EIF4B, SEC22B, HDGFL2, DDX1, SUB1, RBBP7, SAFB, MED4, KRT17, FLNB, PRRC2A, YWHAQ, MSN, COXFA4, DDAH1, TPM2, HSP90B1, RBM39, TFAM, DRG1, SFN, DDX17, LETM1, THRAP3, GLOD4, PSMA2, UPF1, RPL34, SF3A3, CLTC, SCAMP3, SMC2, MICALL1, CWC25, RRBP1, HSPD1, RP9, HNRNPU, PCNA, UCHL3, TKT, MTDH, YWHAB, VAPB, UBE2V2, ALDH18A1, PAICS, SURF6, PTPN11, SORD, CC2D1A, NOLC1, KARS1, CCT3, EPPK1, CNBP, RNPS1, DNAJC8, PGK1, BUB3, CENPF, DNAJA1, TPM4, PSMB1, SND1, U2SURP, H1-2, EIF3F, TLN1, DDX50, PSMA6, CWF19L2, CCT8, VCL, RPS17, LDHA, CSDE1, GSR, APEX1, TALDO1, SEC61B, TRIM28, GCC2, GAPDH, PTBP1, EZR, DDX46, LARP1, AIFM1, KRT7, LRRC47, ACP1, HSPA9, ACLY, EIF5, UBA1, CBS, TRAP1, MTHFS, SRP54, SRRM2, DHX36, MTHFD1, YWHAE, HNRNPUL1, CYCS, SNAPIN, DHFR, CTTN, RPL12, PKM, KRT10, HSPA8, DNAJA4, CCDC124, RPS29, CORO1C, POP1, TUFM, AIMP1, CHD9, ARPC5, TMED9, MAP7D1, RPL3, PDIA6, MARCKS, MRPL35, RSRC2, PIK3R2, CD2AP, KRT2, SRP14, SBDS, PFDN6, SCAF4, HSPH1, FLNA, PPP2R2A, NELFE, C1orf35, FAU, RPL22, ALYREF, RANBP1, PRPF38A, MRPL15, SRSF2, SMC1A, NONO, SRSF1, PSMD3, RTCB, UBE2M, U2AF2, KPNB1, TRA2B, RPS15, COX5A, TES, C11orf98, SRSF4, HSD17B4, RDX, ZCCHC10, RPS12, RPL21, KPNA2, SRSF5, SLU7, CA2, RPL10, ANXA11, CYB5R3, STRAP, SNRNP70, SFXN1, BSG, YWHAZ, SAPCD2, LTV1, TSFM, PYM1, IRS4, HRNR, RPL5, SLK, TCEA1, TXN, HRH4, RNH1, NCK1, U2AF1, NUDC, KTI12, MCM4, SRP72, AASDHPPT, FEN1, PYCR1, CACTIN, SREK1, NAA50, PUS1, ITPK1, ETFB, SCAF8, CARHSP1, STAU2, CAPRIN1, CAND1, DNAJC7, CLASRP, CBR1, TUBB2B, SLC12A2, LRRC59, NACA, H4C1, PSMC1, PEBP1, NKAP, LYAR, NOP2
Column: elife-76183-supp12.xlsx-proteinGroups-Unnamed_6
Caption: Identification of potential interacting proteins of insulin receptor substrate 4 (IRS4) wild-type (WT) and 5YF mutant by pupylation-based interaction tagging (PUP-IT) system.The IRS4-WT and IRS4-5YF interactome is shown in this file

Genes (973): CYCS, PRKDC, PPIA, SFN, RANBP1, DHX36, HADHB, TXN, PPID, HSP90AB1, UNC45A, HPRT1, PRPF38A, PRDX1, MAGEB2, RPS8, PCBP1, SRSF1, U2AF2, RBM39, AP3D1, LRP2, RBM25, SRSF10, REEP5, SRP19, FBXL19, ITSN2, UBE2L3, RPL14, CCT4, COX6C, SUGT1, DLD, NCCRP1, RANGAP1, RPL30, RPS3A, DYNC1LI1, HARS1, WDR44, ACIN1, EIF4G2, PAICS, TIMM13, CCT6A, HNRNPL, PRMT5, ZCCHC17, ACAT1, CAD, PPIL4, DCD, KPRP, KRI1, SAFB, GAPDH, ALB, DDX5, HNRNPAB, RPS7, SSB, FLNB, PPFIBP1, LTV1, CLASRP, PRP4K, MTDH, DHFR, HNRNPA2B1, RHOA, CCT8, CTNNA1, RPL19, HMGN1, CHD8, C8orf33, PDIA3, HMBS, PSMC1, LIMS1, HSPA5, SND1, METAP1, SYAP1, APOLD1, RPL37A, KRT6B, RSL1D1, HSP90B1, FABP5, RARS1, HSD17B4, GPALPP1, GART, SF3B3, SRPRB, SOD1, FTSJ3, NSFL1C, CHMP4B, MLLT3, DDX1, VAMP8, MAPRE1, DBNL, GPATCH2, BCAP31, RPL10A, GSR, EEF1D, RPS6, HNRNPU, GBA3, RAB21, UPF3B, GRIPAP1, MARCKS, CDC42, GPBP1L1, BZW1, VCP, IQGAP1, ACTR2, EDF1, CCDC124, RPS5, WARS1, TRA2A, PAF1, CCT5, PSMB5, LDHB, BOP1, CDC5L, RAB7A, CDC37, MAP7, PFDN4, EIF3J, NISCH, NUCLEOLIN, SLTM, EIF6, RBM26, TXNDC9, PRDX4, SPTAN1, LRRC47, PSMD11, EIF4H, PSMA6, MSN, RPL5, DSG1, UBA1, RAB14, RPS20, BCLAF3, TMX1, MYH10, COMMD8, ANXA11, SNRNP200, GOLGA4, EPRS1, RBM8A, RPS11, LDHA, JMJD6, RPS12, GANAB, RP9, RTTN, RPS4X, ZNF598, RWDD1, MYO6, RPL7, AK1, VARS1, SNRPD1, MAZ, RIOK1, PFN1, RPS14, S100A14, OLA1, CHORDC1, PRDX2, GLRX3, LMNB1, RPL32, CFAP298, POLR1G, STMN2, EIF4A3, SFPQ, PFAS, YWHAG, DBI, NCBP3, U2AF1, RPL10, ANP32E, RCC1, ARL6IP4, UQCRC2, CHCHD3, PSMA7, CORO1C, MTPN, ATP5PB, GRB2, SF3B6, RPS29, GDI2, CHERP, LRPPRC, SCAMP3, TAGLN2, DHX9, PTCD3, MACF1, TPT1, CHTOP, TKT, SAFB2, RSRC1, DNAJC2, DDX23, NAF1, GOT2, TALDO1, PLEKHF2, TARDBP, EIF2AK2, BIN1, TUFM, VTA1, MRTO4, SURF4, TPI1, ABCE1, PPP5C, PKP2, HDGFL2, HNRNPR, ATP1B3, BSG, ABRACL, SETD2, PLEKHA5, PSME3, PABPC1, INTS3, SETD1A, CAT, AHCY, H4C1, TJP2, ENO1, LARS1, HSP90AA1, PPP2R1A, MED4, PAK2, ARHGDIA, RAN, CACTIN, NKAP, TGM1, PYM1, MLLT1, NARS1, TCP1, IMPDH2, G3BP1, HMGCS1, G3BP2, PAFAH1B2, U2SURP, UBA6, ADSL, SF3B2, ATP6V1G1, ATP5MG, STIP1, NFX1, ILF2, SLK, WDR70, RPS13, SRSF5, PARP1, PSMA5, CUTA, EPB41, THRAP3, VCL, HDLBP, RPS23, GBE1, JUP, DRG1, MYH14, MCCC1, GTF2F1, NONO, SMC1A, EIF1AD, PSMD7, ACLY, GGCT, SBDS, GSTP1, RPL31, DEK, SRSF3, SYNCRIP, USP24, PHB1, EEF1B2, EIF5B, SRPK1, PSMB1, DGKH, CALML5, UMPS, CSDE1, SRRM1, DNAJC8, CDV3, RIPK1, PHGDH, HP1BP3, ILF3, GSDMA, RBBP6, NUCKS1, API5, EZR, MCM2, STRAP, BYSL, SLC25A3, SURF6, AASDHPPT, ITPK1, SPTBN1, RBM12B, ALDH18A1, LMNB2, DDX46, TPM1, ZG16B, NAP1L4, EIF4A1, PDIA6, STAU1, CTNND1, ETFB, TMEM33, SON, RPL7A, KPLCE, CHAF1A, CARHSP1, GIGYF2, RPLP2, PDLIM7, DNAJC7, IGF2BP1, CDSN, KBTBD2, PHACTR4, TPM2, ATP6V1A, STAU2, EPB41L3, AP3B1, CFL1, MT-CO2, TRAP1, PSMB2, ILK, CHD9, PNN, HSPE1, SRSF6, PRRC2C, SUPT5H, HMGB2, KHSRP, RPS3, HSPD1, KPNA2, COX4I1, GLOD4, TSKS, TES, RPL4, HTATSF1, RPS24, GPATCH4, APEH, PDCD5, SKP1, YBX3, PDHA1, TNIK, SPEF2, RPL23A, SNRPC, CCDC50, ABCF2, RLIG1, KPNA3, DDAH1, AIFM1, CASP14, CCDC6, MCM4, PNP, AFDN, SCAF8, BRD3, SRSF4, S100A3, RRBP1, SNW1, CUL4B, RNPS1, KRT9, RPS9, TUBAL3, PRPF3, RPL27A, RPL38, PHPT1, AHSA1, ELOB, CAPZB, EIF2S2, AEBP2, SFXN1, MRPS14, NOAZFP, S100A16, SEC22B, LARP1, SNX1, TXLNA, CSE1L, PTGES3, RPL13, CKAP5, EIF3I, SNRNP27, TPM3, IARS1, CANX, VDAC1, PITPNB, VBP1, MAT2A, MRPL35, PGM2, RTF1, VDAC3, RBM15, LTA4H, RPL12, ABLIM1, KPNB1, LUC7L, FASN, FARSA, BCLAF1, SUB1, SNRPE, MTA2, BRD4, STMN1, NAA10, LBR, LRRC59, STT3A, HSPA8, DENR, ZC3H18, TATDN1, SBSN, ESD, KRT78, RPL35, ALYREF, WDR6, PRDX6, TMA16, H1-10, SRP14, CAPRIN1, BRPF1, C11orf98, ETF1, PSMA4, CDO1, DARS1, CHD4, KTN1, RPS28, ALDOC, ZC3H15, TRA2B, HNRNPM, PKM, RPL8, PRPF38B, YWHAZ, USP9X, SRSF12, PRPF40A, TCOF1, RSRC2, METAP2, SARNP, GPATCH1, PDAP1, OAT, SSRP1, CEP170, PIK3R1, ZCCHC10, ALDOA, RPL36AL, RPS19, TJP1, GSTO1, AZGP1, SNX5, PGK1, ATP7B, EIF4B, EIF5, NSUN2, LETM1, TTC4, H1-2, SRSF11, PNISR, FEN1, MTHFD1, TMPO, HNRNPK, ALOX12B, ATP5F1A, EEF1A2, XRCC5, EIF3L, CNBP, RPL3, TIGAR, LYZ, UCHL3, MYBBP1A, TSN, MLIP, PHF6, UPF1, PPP2R5D, CHD1, HSPA9, KHDRBS1, MGAT4B, TMEM63A, EIF3B, TRIP4, HNRNPA3, CALD1, SNRNP70, COPS3, SNX2, MAGED2, MAP4, NME1, DSC1, RPS2, P4HB, TECR, ROCK2, BRD2, GPBP1, CCT2, PC, HMGA1, MIF, APEX1, TPM4, KNOP1, PFDN5, GNL1, VPS35, PRRC2A, FAM162A, STOML2, IPO4, NOC3L, PHB2, TSLIG3A, RPS25, RPS15A, ADH5, UTP25, PEBP1, HMGN5, ANXA5, RPL9, DSP, ARGLU1, XRCC6, SRP9, DAD1, STUB1, PIN4, UQCRC1, ZNF638, CTSD, TBC1D10B, SETD1B, DCTN4, NUDT5, ERH, HSPH1, SLC3A2, ZNF622, EFHD2, AKR1B1, PPIB, NOP2, NCAPD2, PGM3, AIMP1, RPL11, SCAF4, EAF2, PPIG, NSDHL, FHL2, CIRSR, EPB41L2, YWHAE, CBS, KLK7, HSPA4L, CALR, CAP1, DLST, DYNC1H1, HNRNPD, CTPS1, RPL21, IDH1, CSTA, EMD, C1orf35, CEP41, RDX, RPS17, RRP1B, IPO5, RNH1, AK9, MARCKSL1, BZW2, PABPC4, ZC3H4, ARL3, GLO1, SPAG9, AARS1, PGD, UBE2M, CHMP2B, RUVBL1, PGM1, BUB3, MICALL1, IK, SNX6, NKAPD1, LIMD1, CARS1, ZC3HAV1, ANXA7, PSMD4, CPSF6, ASNS, IRS4, SF3B1, SLC16A1, SLC25A11, YWHAQ, RBBP4, SERPINB12, PARK7, DDX50, SNRPA1, ARCN1, IFT74, PTMA, HMGB3, ALKBH5, GOLGA3, DCAF8, CKB, ATP5F1B, DSTN, RPL18A, MYH9, OTUB1, CCT7, COPB2, NUDC, TOP1, NOLC1, CHMP4A, PXN, DDX17, YBX1, FKBP4, BLMH, RPL29, HACD3, NIT1, PDIA4, LIMD2, SLC1A5, TPD52L2, UBTF, UQCR10, HAT1, YTHDC2, TBCA, CWC25, CSK, MCM7, TOMM34, RPN1, EEF2, SRSF7, RPL22, RUVBL2, KRT2, C1QBP, FBRS, PIK3R3, FLII, CORO1B, RPL23, NACA, CAND1, PCNA, PSMD3, CLIC1, ATIC, UCHL1, CLIC4, RPN2, GRM8, TMSB10, ROCK1, HSD17B10, PPA1, BAX, SNAPC4, SRSF9, ENSA, SRRM2, ASCC3, RPL27, SRRT, RPL18, SNRPD2, LMNA, ARG1, DHX15, DKC1, PERP, EIF4G1, MCM3, ACTG1, VDAC2, KRT1, EAF1, FUBP1, FAU, ACTB, RPL34, PSMC3, SEC61B, PLCG1, RPL28, DIS3, PELO, PDLIM1, SRSF8, EIF3H, TMED10, PDCD6IP, USO1, YWHAB, ARMC6, CBX5, HNRNPC, ATP5F1C, IQGAP2, EIF4E, GSPT2, SCAF1, TGM3, MAP4K4, RPS15, TARS1, HOOK1, SLU7, MDH2, RPSA, BTF3, SUPT16H, MATR3, EWSR1, SUFU, PHF5A, IDE, CWC22, WASF2, CAPN1, ATXN10, RAI14, NUFIP2, SSBP1, DDOST, RPL6, RPS27, SSR3, PIN1, PRSS3, DNAJA1, CTTN, PSMA1, DUSP12, MFAP1, OSTC, IRGQ, PIK3R2, NPM1, RPL15, GNL3, PLPBP, CA2, RPL24, LYAR, SNRPD3, PSAT1, DDX6, HINT1, DDX21, FKBP3, MCM6, TMA7, DNMT1, RBBP7, RRM1, PSMD10, PLS3, EBNA1BP2, G6PD, PCBP2, GPATCH8, TXNDC17, UTRN, CD2AP, MTA1, AFF4, KIF5B, ENO2, KARS1, VTI1B, SREK1IP1, RPL35A, NAP1L1, CACYBP, TRIM28, HIRIP3, EIF2S1, ECM1, SFSWAP, EIF3E, KCTD12, RUFY1, EIF3A, SREK1, TSG101, ANP32B, PCMT1, FIP1L1, SRP72, RERE, CCDC88A, SPEN, KRT76, PA2G4, EIF3G, APRT, GCC2, WBP11, CPSF7, DNAJA2, PCBD1, PSMD6, RCC2, YWHAH, PGRMC1, PREPL, RPLP1, C12orf43, MDH1, RACK1, CWF19L2, TCERG1, ZRANB2, COPA, LUC7L3, CYB5R3, RPL36, NOP58, RPS18, EIF3D, ENAH, GPI, ACTN4, CS, MSH6, SERBP1, EEF1G, CBX2, SPART, AK2, ANP32A, PKP1, CMPK1, PRKCSH, CCT3, PPA2, PCCA, ARF4, YARS1, HSPA4, S100A11, RTCB, SNRPF, FLNA, MRPS7, CAPZA1, SRSF2, CLTC, APMAP, PNPO, TXLNG, FHL1, HDGF, ZNF207
Column: elife-76183-supp11.xlsx-proteinGroups-Unnamed_6
Caption: Identification of potential interacting proteins of insulin receptor substrate 4 (IRS4) wild-type (WT) and YF mutants (Y656F and Y828F) by pupylation-based interaction tagging (PUP-IT) system.The IRS4-WT, IRS4-Y656F, and IRS4-Y828F interactome is shown in this file

Paper: PMC9098222
